Paper: PMC12797565
Source: Rummagene, which extracts columns of genes from supplementary tables. Genes are given as human symbols even where the study used another organism, and not in the table's order.

Column: 13075_2025_3701_MOESM1_ESM.docx-1-CLEC4A
Genes (26): KLRG1, LILRB2, SIGLEC16, CD52, SLAMF7, FCRL4, CD244, LY9, PILRA, SIGLEC10, SIGLEC11, SIGLEC15, SIGLEC12, KLRC1, SIGLEC8, PTGDR2, LAIR1, SLAMF6, FCRL3, TIGIT, FCRL2, SIGLEC14, CD6, CD300A, SIGLEC6, FCRL1
